Source: Rummagene, which extracts columns of genes from supplementary tables. Genes are given as human symbols even where the study used another organism, and not in the table's order.

Genes (722): INPP4A, CTSB, ATP5PF, ATP2A2, PLPP5, SRGN, STT3A, SLC1A5, CST7, TENT5C, SLC25A4, H2BC5, DNAAF1, TP53INP1, TMED2, MTFP1, FAIM, HSD17B8, REX1BD, CHST2, QPCT, ZNRD2, COX5A, CANX, PREB, DHRS9, ALG5, POLR2L, WBP1, SLC39A7, SCNN1B, P2RX1, TNFAIP3, DNAJC1, MED8, MGAT1, ALG14, EOLA2, YIF1A, ADM, SAT1, IFT27, KLF13, ARSA, TMEM205, ATP6V0B, ICAM2, SEC61B, REEP5, SPTSSA, BCKDK, SLC52A2, CHST15, ATF4, TRAM2, SLC1A4, HSPA5, NQO2, FDX1, IQGAP2, FBH1, GSTP1, TMEM208, ID2, ATP6V0C, NUDT2, TMEM147, POP7, IFNG, ERGIC2, EDEM1, COXFA4L3, FAM177A1, GUSB, VSIR, DNAJC4, MZB1, NDUFB6, PRCC, CDKN2A, CCDC117, BCL2L11, IFI27L1, FKBP11, WFS1, TRIB1, HID1, ANXA2, SEC14L1, PHGDH, IL6R, FNDC3A, PHLDA1, SGK1, GNPTG, GYG1, KLRB1, FGL2, H2AX, NME2, UCHL3, ATP5F1A, ADIPOR1, IFNAR2, MTHFD2, IER3, SPCS1, RAB40B, DERL3, GUK1, SUCO, CYSTM1, SDF2L1, FCRL5, GLT8D1, TMEM39A, CXCL13, MT1E, GZMB, TUBG1, IGF1, CIMAP1B, PLOD1, ATRAID, ZNF593, GZMA, UQCC2, ISG20, LAMP2, USO1, NEU1, SLC35B1, NCLN, LARP1B, VPS26B, SSR1, OGFOD3, SRA1, UFM1, MAN1A2, CRACR2B, ST6GAL1, SEC24A, TMED10, HAGH, RCN1, NUDT8, GFPT1, ISG15, COPS9, YIPF1, LAP3, IFI27, IFITM1, MESD, NDUFAB1, AKR1A1, GNG5, CDK5, PKHD1L1, DIPK1A, CD9, MGLL, PSAP, CADM1, EMC9, CCNC, ELL2, BUD23, SRPRB, HYI, LAT, EMC7, GGH, PHPT1, H1-2, IL1B, ABHD8, LCP2, P4HB, ATP5IF1, S100A9, SDC1, MAPKAPK2, SDF4, NDUFAF8, PPIB, GCSH, RABEPK, BSG, CD2, IFNAR1, MORF4L2, GGCX, NAMPT, TOR3A, ATP5ME, BTG3, CPEB4, TM9SF1, OPTN, CD151, SPAG4, SLC39A8, LAX1, CNKSR1, CHID1, COX7A2, GBF1, FEN1, ITM2C, CD3G, PRADC1, DAD1, OSTC, HYOU1, NHERF1, RABAC1, CXCL8, NT5DC2, RPN1, IRF4, NPC2, H2AC6, TOP6BL, PDK2, MANF, ATP5MC1, CAV1, CALR, DNAJC3, TMED9, SLC33A2, LAG3, IL2RB, CSRP1, NAXE, C15orf61, PARM1, GALK2, QDPR, UQCRQ, CTSC, BCL2L1, CST3, NDUFV3, SSR3, NOPCHAP1, WASHC3, VKORC1, S100A11, CD320, CTSD, NDUFB11, MPC1, GADD45A, BPNT2, HM13, CCL4, KRTCAP2, BRSK1, MOGS, PAPSS1, EXOSC4, CD8A, TNFRSF4, GZMK, UBE2S, RAB1A, HIKESHI, SLC35C1, YIF1B, GMNN, WIPI1, ALG3, BTG2, FABP5, DPM3, GALNT2, AARS1, RHEB, PRMT2IP, DDOST, GABARAP, ANXA1, MTDH, CHST12, CUTA, TYMP, PPCDC, COMTD1, NUCB2, PRDX2, SEC13, MDK, PLD3, H2AJ, IL6ST, HMBS, CKAP4, PERP, SPCS3, CFAP68, QPRT, S100A6, PLTP, GLA, ZFAT, CCL3, NAGA, CRELD2, BET1L, SLC44A1, ASNS, SMIM1, HSPA13, COPE, AGA, PECAM1, RAB5IF, JOSD2, C11orf24, CDK16, MANEA, TNFRSF17, APOO, RGS1, CASP10, PLOD3, FNDC3B, CDK6, PIM1, MRPL40, LGALS1, AAK1, MRPL36, ISOC1, S100A2, TXNDC17, TXNDC11, NMRK1, PRF1, JSRP1, RGCC, AQP3, TMEM59, SLC38A5, C1GALT1C1, CCDC88A, PINK1, ACOT13, PPIF, ANXA5, ZBP1, SEC23B, SFXN4, H1-10, GPX7, METTL26, PGLYRP2, CCR10, ATF3, CIBAR2, DNAJB11, CCDC167, SEC24D, CD27, CLCC1, FTSJ1, ISOC2, TMEM167A, FUCA2, CCND2, GLRX, GOLGA3, KDELR2, MAN1A1, OSBPL3, ROMO1, ABHD12, TMEM184B, TNFRSF18, SEC61G, SPN, LMAN1, ATP5MF, ELOC, REXO2, ANG, SEC61A1, NDUFA6, SPP1, TPST2, NUDT22, CISD2, GTF2A1, BNIP3, RTN3, PDIA4, CHPF, TRAM1, EIF2AK3, TYROBP, ARFGAP3, TIMM17A, UFD1, ALG1, SMPDL3B, ELL, KDELR1, TSLIG3A, PSME2, MRPS31, TCN2, CREB3L2, ARL1, CITED2, KDELR3, TIGIT, PTMS, PLAUR, MT2A, SHC1, BLVRB, GABARAPL1, AIF1, RER1, MCRIP2, GLCCI1, HERPUD1, R3HCC1, SELENOS, UBE2J1, PGRMC2, GOLIM4, DERL1, PDCD5, CASP3, MRPL57, ADA2, TECR, SEMA4A, IFITM3, DPM2, P2RX4, MAGED1, GALK1, SLC39A11, HINT2, JCHAIN, WARS1, ST6GALNAC4, RBM47, LGALS3, SLC17A9, SPCS2, IGLL5, SLC3A2, RDX, IGLL1, PYCR1, SLC38A10, C1QB, DSTN, AURKAIP1, FOXO3, SEC11C, GIMAP4, SUB1, B9D1, LDLRAP1, PTRH1, NINJ1, FBXW7, PSMG1, RASSF6, CDK2AP2, MRPL17, HIPK2, NDUFB7, ANKRD37, GMPPA, RAB13, CCL5, CRYL1, GNLY, GMPPB, H2AZ1, C1QA, HEXB, CSF2RB, TMEM45A, NDUFS8, FICD, PDIA5, ACADVL, SELPLG, CERCAM, RPS6KB2, ANKRD28, ATP5MK, NUS1, GBA1, GLMP, MCEE, LRPAP1, KCNA3, LMTK3, ARL3, CALU, MT1X, ZBTB38, PLAAT3, C19orf38, HSP90B1, CD59, RILP, NDRG1, CREB3, CTBS, CLIC4, FCER1G, ARCN1, CD7, CFL2, FAM174A, COL9A3, IFI6, KIF22, SSR4, NDUFB4, TAPBPL, DENND6B, PTP4A3, TXN, CNPY2, CD3E, CTSW, EDEM2, ITGA6, LTC4S, TMED5, SAMHD1, A1BG, ELMOD2, H2AC8, TXNDC5, ELOB, YIPF2, LY96, SLAMF7, LMNA, TMEM263, COPG1, CD63, TBL2, DCPS, LMAN2, JMY, DUSP5, TMEM70, TMEM179B, SFMBT2, KCNN3, PCBD1, SELENOK, PRDX4, MIF, ATF5, PDXK, PAGR1, GLRX2, SERP1, IL32, PGPEP1, UPP1, HMGB3, RRBP1, H2BC21, NME1, SCARB2, APOE, MT1F, ATG4A, ATP5F1D, STX11, RNF103, EIF2AK4, CEP128, CBR1, TIMM8B, COQ4, KCNK6, DAP, S100A8, EDEM3, B4GALT3, SURF4, GZMH, CENPX, ALG2, INSIG2, APOC1, GLUL, NXPE3, ADI1, MPST, DERL2, PMM2, IKBIP, MAGT1, MLEC, ATOX1, ANAPC11, CFLAR, HAX1, CCPG1, PGM3, SLC7A5, B4GALT7, PARP2, SPATS2, DHRS4, XBP1, MRPL51, SRM, CCL4L2, IFI35, DNAJB9, CREG1, FTL, GORASP2, ALKBH7, FKBP2, IDH2, PDIA6, SEL1L, AKAP19, MYDGF, PSMB5, TBXAS1, CD38, SRPRA, GAS6, SCAMP5, FUT8, NME4, MLKL, PSMB6, BLVRA, PIM2, YKT6, NKG7, MAGEH1, YIPF3, SRP54, ACP2, RPS27L, CD3D, CDKN2C, WDR45, BEX5, ERN1, STARD5, TFG, SEM1, MGAT2, PDK1, NDFIP2, NDUFS6, IL15RA, TIMP1, SH2D2A, SLC39A4, TXNDC15, IFI27L2, G0S2, ZFTRAF1, TMED4, CDKN1A, VIM, SAR1B, LRRC59, LYZ, GOLT1B, UBA5, SOCS3, SRD5A3, ECI1, ARMCX3, PRDM1, CLPTM1L, ATP5MC3, SOD2, SELENOM, PAIP2B, DPEP1, H2BC11, RPN2, MBNL2, AIG1, SIL1, ARF4, ATXN1, ZNF706, TMEM214, SERPINI1, BOLA3, MRPL41, ERLEC1, APOL6, NANS, LMF1, PIGK, MCUR1, HDLBP, PSAT1, UAP1, ERGIC3, CHAC2, TMEM258, MEI1
Column: mmc2.xlsx-Suppl_TableS15_Bcells_pos_degen-V4

Genes (674): NTMT1, CKAP4, SEC61B, CALR, RNF103, PIM1, ANKRD37, AKAP19, ABHD8, ARMCX3, SELENOK, YIPF3, PDXK, CD3E, TPST2, ZNRF3, GALK2, GMPPB, DSTN, EPRS1, CAV1, IDH2, HERPUD1, BLVRA, DUSP5, PKHD1L1, TRADD, PSAP, HINT2, IFI27L1, MTHFD2, TAPBPL, TM9SF4, C1GALT1C1, PSMB5, LARP1B, MZB1, HMBS, CAAP1, MYBL2, SEC22C, SRPRA, ERGIC2, MESD, ELOB, ZNF706, APMAP, NDUFB6, MAGEF1, PRDX2, SLC3A2, MRPL17, PLAAT3, SEC24D, NDUFS8, SRP68, ANG, MCFD2, OGFOD3, CNBD2, CASP10, SLC39A7, PRDX5, CRYL1, SLC15A3, IRF4, RPN1, MTDH, LMF1, P2RX1, KCNN3, CISD2, JSRP1, SAR1A, REEP5, RPS6KB2, CD320, MANEA, DCAF12, DCPS, PSMB6, SLC33A1, SLC17A9, RAB5IF, NCLN, RAB40B, TXNDC11, H2BC11, TWF1, MORF4L2, IFT27, WDR45, NELFB, ABHD12, TOP6BL, QPCT, TMEM258, SRA1, ANKRD28, MEI1, HID1, TMEM120A, GUK1, KDELR2, PGLYRP2, RCBTB2, PNOC, DAD1, SLAMF7, SEC11C, TAF13, CASP3, PLD3, HSPA5, PIM2, CITED2, ITPR2, SLC52A2, COX5A, CDK6, RRBP1, KDELR1, TXNL4A, SPTSSA, FBXL8, NUDT8, ATP6V0B, DAP, UCHL3, AREG, WNT10A, FTSJ1, FAHD2A, TBC1D17, ZDHHC16, MAPKAPK2, EMC2, H4C8, STARD5, PHPT1, MAGED1, CHST15, ATP2A2, UBE2S, ATP5MC3, SEMA4A, SRGN, BET1L, SPTLC1, RPS27L, DNAJB11, SCARB2, HSD17B8, LIN7B, ATOX1, SLC38A10, CALU, CCDC167, TXNDC15, H2BC21, TIMP1, TMED1, TOB1, STT3A, C1orf122, PIGK, REXO2, RASSF6, RCN1, CUTA, TOP1, SYVN1, PRDM1, TPRA1, MRPL36, CHST12, TP53INP1, CCPG1, MRPL51, FBXW7, CCNC, OXR1, BOLA1, CHST2, SMUG1, AAK1, TFG, CREB3L2, ISOC2, BLMH, CHID1, LMAN1, NPC2, TIMM8B, COL9A3, FUCA2, ITM2C, LZTFL1, COPE, CCDC117, GLCCI1, MAGEH1, ARFGAP3, PTMS, ERGIC3, CANT1, H2AC8, TMEM263, COPS9, ACOT13, GFPT1, UBE2D4, VCP, HSPA13, DESI1, NDUFB4, ERN1, CDKN2A, TMCO1, FAM174A, FICD, CD79A, MCEE, ZFAT, MGAT1, H2AJ, GSTP1, STYXL1, ZNF37A, COPZ1, NME1, PNP, ACP2, ATP5MC1, MGAT2, WASHC3, BUD23, SRM, CCL3, HIBADH, OGFOD2, PDK2, VAC14, DNAAF1, CANX, ADA2, YIPF2, CEP128, CLIC4, TNFRSF18, SLC25A16, MPC1, WFS1, MBD2, ARCN1, MXD4, HSD17B4, CXXC1, CD151, H2AC6, VIM, RAB13, PDIA4, UQCRQ, ISOC1, MRPL52, OS9, ARL1, SSR1, OGT, CD27, POU2AF1, BACH1, TM9SF3, ATP5PF, AIFM2, OXSM, GUSB, H1-2, RFT1, GNL3, DEXI, NUGGC, NAXE, LYSMD3, LRRC59, DYNLL1, SAR1B, ISG20, GPX7, SPN, GAS6, UFM1, NDUFB7, CHPF2, GALK1, NME2, SEC13, BSG, BCL2L11, EMC7, XBP1, RBM47, B4GALT3, TARS1, CHAC2, TMEM184B, QPRT, OPTN, DERL2, CNPY2, B4GALT7, PINK1, RUSF1, PGPEP1, NDUFV3, PGRMC2, TRIB1, CBR1, LAMP2, SSR4, SLC1A4, VDR, COMTD1, SURF4, IL6ST, C19orf38, RHBDD1, HDLBP, ARSG, FKBP11, ATE1, SAT1, COPB2, FADD, PGM3, PARM1, SEC23B, CYSTM1, TMEM205, MT1X, ERLEC1, SELENOS, IFNAR2, SLC1A5, UBALD1, ARF4, CADM1, RILP, SDF4, KLF13, GPHRB, SSR3, TYMP, TXNDC17, ATXN1, TXNDC5, S100A8, BCKDK, UBE2J1, FCRL5, PELI1, MFSD12, ALG3, DIPK1A, KRTCAP2, GOLGA3, SLC35B1, EXOSC4, ATG4A, COPA, BCL2L1, RAB1A, QDPR, SERP1, ST6GALNAC4, PLOD1, FNDC3A, RER1, TNFRSF17, NXPE3, SPATS2, DAPL1, INPP4A, AZI2, DERL1, CDK2AP2, SCYL1, TMEM208, GPR155, IGLL1, BPNT2, UBE2M, CD38, MYDGF, ARFGAP1, SLC7A5, ADI1, ACBD3, RABAC1, SLC41A2, GORASP2, CSNK1E, ERAP1, NUDT9, SPCS1, IGFLR1, MSRB1, DNAJC3, TENT5C, NANS, NT5DC2, UAP1, IFI27L2, TMEM39A, VAMP4, SEL1L, FBH1, H2BC15, NDUFV2, DUSP4, GGCX, HSP90B1, P4HB, RPN2, NAGA, ATF4, DPM3, CFLAR, GOLIM4, APOL2, DDOST, TBC1D7, SQSTM1, UBA5, FAHD2B, ALG5, PREB, MRPS34, FAM89B, LGALS3, PAIP2B, NUDT2, GALNT2, HYI, AUH, ELL, DENND10, SRSF9, BNIP3, ANXA1, SLC39A8, LAX1, ICAM2, TBL2, AARS1, PPOX, DNAJC1, CD63, COX18, ATF6, BIK, S100A9, PRDX4, TRAM2, INSIG2, AGA, NMRAL1, PDIA6, OSTC, SEC14L1, UBE2G1, SLC10A3, VSIR, UFSP2, TCEAL3, IGLL5, ZBP1, SELENOM, ZNF275, NUCB2, TMED10, MAPK13, LAT, CDV3, EMC9, CD59, TSLIG3A, RGS2, ALG1, REEP3, PIK3CG, LMAN2, CD9, GADD45A, CDKN2C, USP48, PRADC1, EDEM2, IL10RA, ANAPC13, SDF2L1, SLC25A4, FUCA1, MAP2K6, SLC39A11, HYOU1, LGALS1, SSR2, MRPS31, SLC39A4, TMEM70, HM13, STX11, CTSW, LRPAP1, CCDC88A, EHMT1, ABCB9, ABHD3, COPG1, TMEM214, TMEM59, ACADVL, ELL2, TMEM167A, MGLL, TXN, CCDC144A, MAN1A1, MANF, FUOM, PTCH2, SMPDL3B, ALG14, MPV17L2, SPCS2, SLC33A2, NDUFAF3, CCND2, H1-10, TECR, GLT8D1, FNDC3B, SLC44A1, AQP3, SOCS3, YIF1B, SRP54, MLKL, CSRP1, CREB3, DERL3, C6orf89, PYCR1, DENND6B, CHP1, GCSH, MDP1, NOPCHAP1, PUSL1, SGK1, TUBG1, GNPTG, RTN3, FOXRED1, ISG15, ARSA, VKORC1, SDC1, MPST, PSAT1, BTG2, SEC61G, GLRX, IKBIP, PHF19, TMED2, RHBDD3, YKT6, PLPP5, OST4, DNAJB9, G6PC3, PDIA5, VOPP1, ATP6AP1, GLMP, SRPRB, SEC24A, YIF1A, ATP6V0C, ATP13A1, NMRK1, PHGDH, MDM2, EIF2AK4, OTUD1, TMEM179B, ATP5F1A, NEU1, SCRN2, FKBP2, ABCF3, UFD1, TRAM1, SELPLG, KCNK6, KIAA2013, SLC35A2, NUS1, RDX, JCHAIN, MCUR1, ANAPC11, XKR8, CTSD, IFI6, MBNL2, EDEM1, CHRNB1, SEPHS1, MLEC, ATP5IF1, PDK1, SUB1, CCR10, CLPTM1L, TIMCC, WIPI1, SPCS3, RGS1, LILRB4, PIEZO1, ZNF593, GLA, ADA, PPIL1, PNPLA4, GGH, CHPF, KDELR3, GOSR2, TMED5, ZNRD2, SEC63, ALG2, SLC38A5, TMBIM6, PLA2G12A, BEX5, SIL1, CPEB4, SPAG4, TIMM17A, RAB30, PPCDC, CDK5, CRELD1, USO1, B9D1, TMED9, FBXL6, SRD5A3, COMMD3, ASNS, GMPPA, CRELD2, CFL2, H2BC5, SEC61A1, PSEN2, MGST2, PPIB
Column: mmc2.xlsx-Suppl_TableS15_Bcells_pos_degen-V5

Genes (2304): TPR, STOM, KMT2C, ARHGAP45, PKM, TMEM63A, STAMBPL1, FRYL, HNRNPL, LPIN1, PNPLA2, MTRFR, GAK, GLUL, RPL36AL, UBE2J2, TAF12, SMIM10L1, PTPRE, TARS3, RHEB, RBBP6, SRPK1, TNKS2, SRP68, CDK6, DERL2, FBXW7, UCHL5, PTPMT1, TMEM170A, SNRPD3, NUP37, PPM1B, PHIP, HELZ2, PCNA, HM13, VPS36, ARF5, KATNBL1, THUMPD1, SPSB3, SNRPN, TSPYL2, PSMC3, GNA13, GABARAP, MT1X, CASP8, MAGEH1, CDKN1B, TCF7, GNAI2, GDE1, PTPN7, DENND2D, CDC42EP3, KPNA3, HMGXB4, MRPL34, ATP6V0E2, AHI1, LINS1, CUL4A, ST8SIA4, TAX1BP1, SLC66A3, CTSC, GPR65, MAP3K7, ATXN7L3B, ATP5F1C, ANTKMT, GNPAT, SQSTM1, CAPRIN1, SUMO2, HSPA8, DCP2, CDC37, GLUD1, TAB2, HPRT1, SEPTIN11, NIPAL3, NAXE, OTUB1, GIMAP4, CASC3, PUS7L, SYNRG, DENND1B, SPPL2A, FOXN2, BBIP1, DUSP10, TMC6, DAP3, BSG, PAF1, YIF1B, RNF115, GMFG, CTCF, MTX2, NARF, TIA1, UBAC2, C19orf53, PHACTR2, NINJ1, LGALS8, GALNT10, KDM2A, POLR2A, STX8, NUDT16L1, PRDM1, TAF8, DUT, RASA3, ZC3H7A, FAM107B, NMI, AP2S1, PIGC, SERINC1, SMAD2, BCAS2, SF3B3, PHTF2, GMIP, ENOPH1, ARL6IP6, JADE1, MRPL14, C6orf89, SYAP1, RNF167, BRD7, UBA6, N4BP1, PHF5A, NADSYN1, SMIM26, SAMD3, IFIT3, PGP, MRPL57, CLPP, AGTRAP, DUSP4, PDE4DIP, COXFA4, OSTM1, DNAAF2, KXD1, TLN1, RPRD2, ORAI1, POP4, PRPF8, KRABD5, CLSTN1, EP400, ATP5PD, LDLRAD4, CST7, LPXN, RTRAF, NFE2L2, FOS, EIF4EBP2, SMAP1, H2AZ1, IRF2BP2, SARAF, WDR26, FYN, HACD3, ANXA7, POLR2E, FOXP3, LIX1L, OAS1, NMD3, SLC25A26, TMEM223, MACF1, ACOT8, HERPUD2, NMRK1, METTL23, IDH2, OAS2, SESN3, BLOC1S4, APEH, THYN1, HERC1, SNRNP200, MRFAP1, GPRIN3, SERPINB1, CD63, MFAP1, ZBTB1, MARK3, RBM18, JUNB, SLC38A2, RILPL2, ATP5IF1, SCYL1, IFRD1, SRRM2, IPCEF1, RUNX3, RTF1, SELENOH, SH3BP1, SIRT2, ANXA5, PLEKHB2, TMEM138, ASMTL, TRNAU1AP, DICER1, TAOK1, MBD5, LGALS1, FUBP1, LUZP1, COMT, ELK3, SF3A1, SFI1, MSN, AGPAT2, STAT5B, CARHSP1, RAB5A, COX7B, UBL5, INPP5K, RNPEPL1, GOLPH3, CLK1, TNRC6C, CRYBG1, TRIM26, HPCAL1, FNTA, ANXA1, NFKBIZ, TMEM87A, RAB6A, HMGB2, PRDX2, RWDD1, ATP6V0C, NSMCE3, CLEC2B, HNRNPH1, ANKZF1, MRPL17, PSTPIP1, RBM26, EXOSC3, RSRC2, SIRT6, PFDN4, SLC20A1, GANAB, NAMPT, AASDHPPT, PRKX, NDUFA6, ATP5F1B, TPGS1, KIN, MDFIC, LMNB1, RNF5, CMTM3, MRPL10, LCP1, ARHGEF1, PDXK, SLC1A5, MALT1, DDX17, JOSD2, UBAP1, ACOT9, NUFIP2, CRLS1, FAM111A, CHD3, WDR1, ECI2, TNPO3, AQP3, ELOVL1, SDHA, BZW1, SDAD1, PSMD9, BIRC2, SRSF7, NDUFV2, SAMD9L, GSTK1, LPIN2, ZNF394, ZNF770, MTLN, SMIM29, FDX1, CTDSP2, RO60, ATP8A1, CD59, C6orf47, CASP8AP2, NDUFB7, TMEM50A, FAM120A, WHAMM, ZAP70, BTN3A3, PPM1G, XPO4, SLAMF1, EIF3G, HSPA9, TSEN34, SETX, NUMA1, TUBB4B, CTBP1, NGDN, NUDT2, ERO1A, SUSD3, HECA, PSIP1, APOL3, PAFAH1B3, DTYMK, SLC39A1, ADAM8, ACTN4, PPP4R2, ECE1, TMX1, ZDHHC3, MAGOH, STAMBP, TIMM17A, ACTR1B, SBDS, RAB29, CUEDC2, LEPROTL1, HTATIP2, MOCS2, JAML, ANAPC10, NPEPPS, ARL6IP1, STK10, STIM1, PLP2, DCAF7, TRIM22, KIF2A, CERS5, ZFTRAF1, ARRB2, STAG2, CWC25, NDUFAF2, SPRTN, SUB1, IFI44, CCND3, FKBP8, PKN2, LSM12, CMIP, PIGBOS1, ZBTB25, CIAO2B, SUPT3H, REEP3, RNF10, STMN3, TNIP2, DYNLRB1, RNF149, ZC3H12D, DCP1A, CTR9, TBK1, B2M, GNG2, CXCR6, PRMT9, XPO1, RPS4Y1, COPS9, ZBTB38, NUCB2, SERTAD1, CDV3, NABP1, ZNF652, PPP2R5C, CZIB, DOK2, PRDX3, GYPC, IQGAP2, MAD2L2, SLFN5, ABT1, UBQLN2, TOR1A, CAPN2, PPP1R35, DMAC1, GTF3C6, PPM1A, LAG3, ZC3H13, SIKE1, EPSTI1, TECR, TYMP, CBR1, PPP1R10, SURF2, ZNF800, RPA1, AREG, IFT25, C15orf61, ITM2B, LCK, CCDC28A, PHF20L1, TSHZ2, PARP8, MYADM, MFSD11, POLR2I, PDCD1, LTA, AK3, PRPS1, GOLGA8B, NFKBIA, CTLA4, ZFP14, HAPSTR1, PIAS1, PSMC2, CCDC47, S100A4, SNX20, XPC, AP2A1, RSF1, PTPN4, IL2RG, PHLDA1, PICALM, ZNF277, CMAS, ACIN1, TASOR, ZFAND2A, RHOC, NONO, DUSP23, PURA, OSTF1, ANKRD39, CD46, SRSF4, GABARAPL2, RPS6KA5, IL7R, IKZF1, TRPC4AP, NSD3, PTBP3, NUCKS1, HP1BP3, CORO1B, FBXL5, PTTG1IP, MED13L, WIPF2, ACTL6A, GPBP1L1, GRAMD1A, CFLAR, KDM6B, CTSB, PIP4K2A, STK38, SH3KBP1, SLAMF6, PTPRC, AHNAK, RPS27L, DAD1, PSMB2, UBE4A, SMCHD1, MRPL36, PIM1, HEBP2, CENPX, SURF4, SUMO3, UBAP2L, NFYB, C1orf35, PSMA6, SRRT, FAM110A, PPP1R7, HDAC10, USP3, NKAP, MALSU1, INPP4B, TMEM126A, JPT1, HTATSF1, CASP3, MSL1, KMT2A, LRCH3, MRPS6, DR1, SIN3A, TUT4, UBR5, SCRN2, TNFRSF1B, WAC, MGAT1, ELF1, PPP1CB, SSNA1, GSDMD, UQCR11, USP10, SHISA5, COX5A, TOP1, DNMT1, YWHAQ, UBE2L6, MCUB, IFI35, PARK7, TSEN15, ZNF638, SERINC3, SLTM, NDUFB6, TIGIT, RBM33, MAP3K2, STIM2, GLB1, GRPEL1, ABHD14A, CNOT6L, RB1CC1, RAB9A, GLMN, TPM3, LDHB, ALKBH6, ZNF101, RAC2, STK24, PSMD11, GINM1, FAS, FOSB, LARP1, UBLCP1, CUL1, RNF126, UBE2L3, WDR43, GMCL1, ADSL, MAP2K7, TRADD, CENPT, ZFR, TNFSF10, HDGF, ZNF622, CCDC174, MRPL41, PQBP1, DNTTIP2, TAF10, TMEM14A, ANAPC11, RNF216, CREBBP, FAM78A, WBP4, FLNA, MRPL4, CCDC167, MAP4, KLF6, NCOR1, TRAPPC3, PDCD5, UBE2Z, GTF2H5, PPP6R1, BECN1, STK17B, PSME3, DDX56, WDR6, ARHGAP15, COPA, EFCAB14, MIB2, TMEM259, TMEM14B, ARFGEF1, PCM1, SLMAP, SUPT16H, TIAL1, NHERF1, DYNC1I2, IL6R, ABHD17A, HDAC7, ICA1, DNAJA1, UBE2D1, IMPDH1, SLC7A5, CCDC107, MED19, JOSD1, CD8A, CORO7, DCTN3, LAMP1, POLR3GL, CEBPB, ASAP1, PRPF38B, TMED5, DOCK2, RARS1, DEF6, SRPRA, MAPK1, RING1, PCSK7, SYNE1, RACK1, CHD6, SRSF2, KMT2E, YY1, ERN1, CSRNP1, EDEM1, CXCL13, CFAP97, MBD2, MAEA, BCL11B, IL21R, PMM1, RBM8A, KIAA0319L, CAAP1, TXNDC12, ARHGAP1, STING1, APOL6, UBE2V2, NECAP2, FMNL1, SMC3, CIB1, CD7, SRSF11, TAF11, ISG20L2, ITPA, MRPS5, RABGAP1L, MAT2B, MEA1, EIF2AK2, EMC6, PSPC1, RANBP3, CD96, PRRC2A, LMAN2, NOSIP, ISY1, GPR183, FBXO21, STAU1, TUBA4A, FLYWCH2, STX17, RALGDS, EAPP, GIMAP7, JMJD6, SELPLG, IFNG, LENG1, PHKG2, GPR171, RNF114, BRD9, RAPGEF1, STAT1, UQCRFS1, KLHDC2, AP2A2, TATDN1, CNOT8, PSMC4, AATF, MPHOSPH6, SAMSN1, ABHD13, SNAP47, GRSF1, PPID, RAB18, TRIP11, MTCH2, OTUD5, MLLT6, TSLIG3C, LGALS3, RTN3, RALGAPA1, DDX39B, SLC25A11, STT3B, PLIN2, CHD4, ST3GAL1, NAPA, LMNA, PCBD1, DESI1, C14orf119, FIS1, IL10RB, ACADVL, TNIP1, NUDT5, ZKSCAN1, MAF, EP300, ZFC3H1, UBALD2, GYG1, MBNL1, SINHCAF, SOCS3, MESD, ABTB1, SPATA13, RAD1, GDI1, TMEM14C, ARHGEF3, DNAJC9, BIRC6, FOXO1, SMIM12, TNFRSF18, GPATCH2L, NDUFA12, BTN3A1, GATA3, ATP1A1, KRIT1, CDK12, LRBA, ATXN7, FBXW2, GNB1, ZNF24, ANKRD36, ATXN1, ZCCHC17, FBXO9, CCL4, NR3C1, ITFG1, PSMC5, ZYX, MDH1, NPRL2, TMEM216, DMAP1, NAP1L4, PELI1, METTL26, DALRD3, YPEL5, PPAN, BOLA3, ASXL1, IFITM3, NIT2, CDC37L1, BUD31, TES, TRIM8, CD3D, RBPJ, NLRP1, SFSWAP, STX10, TYW3, PIK3R1, EML3, USP16, CCNL2, ARRDC1, MPRIP, DNAJA2, GZMB, MRPL48, PUM2, MBTPS1, VAMP8, LCMT1, ZNHIT3, RAB10, KCNAB2, CMC1, MT1E, MBD1, RAB27A, GOLT1B, PSMB10, REV3L, CARD8, ID2, USP14, C1orf52, DAZAP2, PPP2R5E, ESCO1, IKBKE, DDB2, QRICH1, ICOS, PRNP, SMURF2, MAL, XRN1, ATP5F1E, SMARCA4, WDR54, ETHE1, PDAP1, RALY, ZNF146, UBE2B, DGKA, ATP6V1D, SLC7A6OS, CUTA, TBL1XR1, DCTN1, ANKRD17, NOL8, GNG5, PCID2, TMEM123, REST, ANP32E, PLAAT3, PSME2, LNPEP, SDHAF3, TACC3, PBXIP1, BHLHE40, HELZ, ZC3H6, CLDND1, SPATS2L, DDRGK1, ATP5MJ, MAP2K2, PTMS, LSM1, CREM, GOSR1, CCDC88C, PRPSAP1, POLR1H, TRIM27, FAM117A, SAR1A, ADGRE5, FTSJ1, RNF7, RTF2, RRP1, NIBAN1, NUTF2, PACS1, UTRN, SF3B1, NSMCE2, RANGRF, SLC30A7, TLK1, MRPL33, EMB, PYURF, SPN, PLK3, UBL3, MIEN1, SHFL, LCP2, RNF138, CALM3, SEPTIN9, VPS4B, MYO1F, IGSF8, ANXA11, GBP4, UBTF, DECR1, ALOX5AP, AURKAIP1, LEMD2, BAZ1B, NBDY, DENND1C, FBXO3, C21orf91, MEAF6, PLRG1, GGNBP2, ADCY7, CNN2, ARHGDIB, SLC35E2B, GOLGB1, CDIP1, PRKAG1, AKAP9, GADD45B, ANKRD36C, ISOC1, CLINT1, HCST, GLRX3, NCK2, DENND10, TAF15, EIF4E2, NCK1, ANKRD28, TMEM126B, DYNC1LI2, TERF2IP, FUS, SPOCK2, EPB41, APOBEC3G, CFDP1, THEM4, CRIPT, PRP4K, STK16, CHCHD5, CYLD, AZI2, CHST12, SLU7, AZIN1, RPAP2, MFNG, SDCBP, PRMT2, NIPBL, UBR4, DLST, MRPS11, YLPM1, NUDT21, YIPF2, R3HCC1, MAD1L1, VCP, RAB5B, MYL6, TMEM9B, ILKAP, DNPH1, RIOK1, CCNK, ITGB2, CMC2, LYPLA2, MORC3, GLT8D1, RRN3, IL10RA, RBM10, ELAC2, ZMYM2, UXS1, RSBN1L, RRS1, TFPT, RUNX1, TOX, TMEM70, U2AF1L4, SMARCC2, SIRAL2, IFNAR2, SOCS1, ORMDL3, TM2D3, USP33, NEU1, GOLM2, ZEB1, MAPRE1, FGFR1OP2, ZC3HAV1, SCAMP3, RNF213, PEF1, ADD3, JAK1, MAPKAPK2, BET1L, HEXD, TOR1AIP2, YIPF5, RNF11, RNPEP, USB1, CRIP1, NFAT5, SUPT5H, YJU2B, PSEN1, GBP2, CCL5, CAMK2G, TAP1, DUSP12, SCAMP2, VSIR, LEPROT, OCIAD2, WAS, SELENOF, CENPC, ARL6IP5, CLEC2D, GTF2A2, CCL4L2, ATP6AP2, SEC23A, DNAJC19, TMED4, POLDIP3, DNAJB12, BAK1, CARD16, MAN1B1, SCAPER, SMCO4, PRKRIP1, PPIH, MXD4, SON, CSRP1, NUP210, PLD3, AKAP13, EML4, RNF168, KDM5A, TMBIM1, CNST, SRP54, RHOA, CDC26, ANAPC15, NICOL1, SLC2A4RG, CCDC137, RASSF7, UFD1, MYLIP, MT1F, SLC3A2, URI1, INO80E, MRPL21, CDC42SE1, PYHIN1, SLC75A1, ZMAT5, SIRPG, AGPAT1, IFI44L, SUCLG1, EMP3, TBCC, PDS5B, ZNF91, SAYSD1, BTN2A1, BUB3, MAP4K1, ZFP36L2, GON4L, RASGRP1, TIMP1, TFRC, ZC3H12A, MOB2, PIN1, BCL2, ATG5, SUZ12, ITPKB, NSMCE1, IDS, CD6, EIF3K, JAK3, ABI2, KLF12, SYNE2, PBDC1, KLF13, ASF1A, LIMS1, SEMA4D, PRRC2C, IL27RA, DSTN, TXN, ITM2A, TC2N, P4HTM, SNRPG, MED21, LAMTOR3, MAN1A2, MECP2, ZNFX1, AP3M1, PRKCH, ASXL2, NEMF, MR1, RHOF, ANXA2R, ABCF1, CBX6, FAM217B, H1-4, MRPL32, CHORDC1, CCDC186, NMRAL1, FBXO44, MYD88, LPAR2, PGAM1, CNIH4, MRPS33, NAA60, PUF60, PRF1, DUSP5, MGRN1, S100A10, GRAP2, ATP5MF, CACYBP, DRG2, FAM162A, GOLGA7, UBN1, TNPO1, CUL5, TRAF1, TSC2, MPHOSPH8, KIDINS220, RHOT2, PPP1R14B, TMA7, PSMD7, TMEM18, OGDH, PHF11, LY6E, ACD, UMAD1, IFIT1, NEDD9, CD28, HSP90AA1, OAS3, AP3M2, STX16, YME1L1, POLE3, USP15, PPP6R2, DIP2A, CNOT3, LDHA, PITPNC1, HDDC3, PLGRKT, VMP1, GSPT1, STK4, EML2, SAT1, UTY, ILK, MIER1, BST2, ZNF292, RPP25L, GPR155, LAX1, NDUFB10, FAM50A, PPP1R12A, BATF, POLR2F, BCL7C, NUCLEOLIN, LENG8, ESYT1, ANKRD13D, NKG7, CISD2, ROCK1, NRDC, ARPP19, KANSL1, ITGAL, CDK9, EXOC4, STARD3, ARL2BP, NAE1, INTS6, DDX50, AIP, ESYT2, PSMD1, SH3BGRL3, RABGGTA, DZIP3, VDAC3, SERINC5, RSBN1, NABP2, EMD, FLT3LG, TLE5, PAFAH1B1, MED15, MED31, TSPAN14, DEK, ACSL5, GSK3B, U2AF1, CIZ1, KAT6B, TSPO, CCPG1, SKAP1, NXT1, PI4KB, CKAP2, ATP5MK, GIMAP2, LAT, MT-ND6, CLIC1, CNOT2, IL32, LSM6, CNOT1, DDX6, OXLD1, SELENOT, DDX52, ARHGAP9, DLG1, AKTIP, SBNO1, AP2B1, MAP2K3, SHARPIN, PSMA7, SDF2, TMC8, POLR2H, SNAP29, PARP9, CALCOCO1, CD3E, RBMS1, RAPGEF6, TMF1, DLGAP4, MICOS10, VPS13A, ODF2L, BORCS6, PPP1R16B, GTF3C5, PARP12, VPS72, MGAT4A, SUMO1, BLVRA, NUP98, NSD1, APBA3, FAM76B, SMG1, RSRC1, MT-ND4L, PPP1R15B, PSMG4, FIP1L1, APRT, H1-10, IST1, YIPF3, SMARCA5, DCAF11, CEP57, LBH, CARS1, COX5B, SAMHD1, SREK1IP1, ZNF880, MVP, CANX, ATP6V0E1, HEXIM1, PDZD11, NDUFAF8, ERAP2, PCMT1, BTN3A2, ACYP1, IP6K1, ATP5MC3, PPIL4, ARID5A, RNASEK, DRAP1, DDX24, ALG3, GMPS, LASP1, TM7SF3, TBC1D15, CD247, GALT, RAD51C, SUN2, NOP58, AKNA, KMT5B, ITPR2, NPAT, HUWE1, IK, TRIM69, CD44, NDUFB4, FLAD1, PIK3IP1, FRA10AC1, TSC22D4, MOGS, IRF1, TVP23B, TAF3, MYL12B, RALA, FXYD5, CALM1, PSMA3, CYFIP2, UFSP2, TNFAIP3, TXNDC9, C22orf39, MPST, SIT1, UTP23, MED29, ACTR10, N4BP2L2, CDC25B, DMTF1, BRWD1, TUBA1A, IL2RB, GIMAP6, ITGB1BP1, CKLF, GET3, EMC7, UNC13D, PPT1, BSDC1, WDR82, PPP1R18, BCLAF1, NDUFS5, RASA2, PHPT1, TMEM33, RNF34, MRPL18, ENTPD4, NBR1, SCML4, XAF1, HLA-F, GART, VPS26A, MT-ND5, KRCC1, EED, MPC1, DDX3X, IMPA1, SKP1, IQGAP1, TSEN54, TTC39C, TRAF7, PSMG2, HMG20B, BDP1, GLG1, RGS10, STX11, GOPC, ATXN2L, XIAP, LPCAT4, PPM1M, SRSF10, EVL, SMC4, WASHC1, OGA, ANKRD10, BBLN, ANXA2, GADD45A, SSBP4, CD27, GPI, ITK, SIGIRR, WNK1, AMD1, SMARCA2, LTBP3, RNF44, GSTO1, ATP5MC2, UCHL3, DLD, APMAP, GABARAPL1, TMX3, CXorf38, EPHX2, USP47, LITAF, KDSR, CHMP2A, DYNLT3, RAB3GAP1, TM9SF2, CYTH2, AMZ2, YWHAG, DPP8, EIF4A3, KIF5B, ACLY, LUC7L, DDX3Y, ARIH2, ZBED11, IFITM2, PIM3, RCAN3, ARB2A, ELOB, MAPKAPK3, ZNF276, CTSD, STK25, FAM219B, MAPRE2, SEC11A, GALNT1, NCBP2AS2, NDUFA8, RHBDD2, DPH3, NFATC2IP, TMPO, UHRF2, CD40LG, RAB5IF, SDF4, SOD1, DNAJB6, SYNCRIP, CTSW, TACC1, MRPL28, NFKB1, BRD2, SLC38A1, B3GNT2, THAP1, BPTF, CDS2, DNM1L, IREB2, SNX9, PLEKHF1, FKBP5, TBC1D10A, ZNHIT1, FYB1, TAF6, TRIM14, GOLGA4, SNRNP70, CHST11, RASSF5, CD4, MT-ATP8, BTG3, FNBP4, PILRB, RABIF, SLC4A7, CFAP20, OTULIN, TYK2, TRAT1, IL2RA, IGFLR1, RELA, COX20, ZNF428, CYB561D2, JADE2, CD8B, SEC22C, ARL4C, PDCD7, TIPRL, PNRC1, NME6, MX1, UBXN2A, RAB21, SORL1, HMGN4, H2AZ2, SUPT20H, BCAP31, HOXB2, RNF166, LEF1, NDUFC1, MAGED2, C16orf54, NDUFS6, NMT2, GLYR1, CSNK1G3, ADPRS, SH2D1A, RGS14, IFITM1, YARS1, IFI6, MAZ, AP3D1, STMP1, PFKP, FAM3A, PPIE, NSUN6, ELOC, ARFRP1, HECTD1, APBB1IP, TAOK3, CD99, NR4A2, ZFAND3, GCHFR, FASTKD4, MCRIP1, PIK3CD, UBE2S, OGT, DUSP11, GZMA, PPWD1, RAB11B, SHPRH, GLCCI1, VKORC1, PRRC2B, PAG1, METAP1, GZMK, PGK1, VAMP5, C9orf78, ZMAT2, ADSS2, PEPD, PHC3, EID1, HAX1, EVI2A, TMEM179B, MOSPD3, PRKDC, STAT3, PFDN2, NUP50, BCL2L1, VPS4A, CD58, ETFA, COMMD7, TGIF1, ABCG1, CRBN, PSMD6, YAF2, SEM1, ABRACL, IL6ST, HCFC1R1, MGST3, XRN2, CERS2, CCDC66, CHCHD1, GBP5, LAP3, SLA2, ETF1, S100A6, TRIR, ATP1B3, TBPL1, ARHGAP4, SNAPC5, CBX1, MCRS1, FABP5, ADI1, CAB39, PRKACB, ICAM2, RTN4, ATP5F1D, LMF2, SF3A3, TWF2, HEXB, DPY30, THAP11, SF3A2, CISD3, ARHGDIA, PTAR1, MAX, GZMH, EIF3B, RORA, PPP1R2, SF3B4, RRP1B, NCOA7, DNAJB14, CLTB, OXNAD1, TOB1, ASNSD1, YWHAB, DUSP2, DPP7, MAT2A, PSME4, MRFAP1L1, GAPDH, CCNL1, ETNK1, NDUFAB1, ATP6AP1, NDUFS3, DHRS7, DNAJB1, ISG15, CLTC, ATP6V1B2, UBE2D3, CHP1, CDK2AP2, HAGH, CELF2, CGRRF1, U2SURP, RWDD4, NUCB1, CALCOCO2, NCBP3, C12orf57, CTSA, PDXDC1, TMCO1, TMEM106B, PSMB8, SIRT7, LPAR6, TGFBR2, ZNF655, SNRNP35, TNIK, RAB35, DOCK10, RIF1, TIMM50, FGD3, PPP2R5A, MPHOSPH10, ETS1, DCAF5, SLC25A36, ARID4A, HLA-A, COPS7A, EIF4G1, PTGER4, STAT4, ATP5MC1, PPP4R3A, PRR14, ACOT13, IRAK4, ARHGAP30, CSTB, CDC42SE2, PDHA1, CAPN7, YWHAH, ARAF, THEMIS, VTI1B, PLAAT4, MKLN1, DNAJC1, CDKN2AIP, GBP1, ATP5F1A, ACAT2, TESPA1, COPS5, CDK10, UNC50, ATP5PB, PRKAG2, CBLB, RDX, IKBKG, MX2, CRLF3, TDG, EMC8, RESF1, SECISBP2L, MPC2, MYL12A, NAAA, HK1, SGF29, PAXX, DBF4, SENP6, CXCR3, EIF3A, RBL2, ZNF524, RPUSD3, DTX3L, CLK3, CRTAP, CMTM7, PAIP1, PSMF1, MAP7D1, RAB1A, LUC7L2, PPP1R11, NELFE, PIM2, GPN3, CD70, NECAP1, TNFSF12, CAST, UBR2, FAM89B, SH3YL1, GALNT2, DDX49, RAP1A, HINT1, LSM8, PCED1B, RAB8B, TRAF3IP3, PARP10, NFATC3, PSMA5, PPP4R3B, GNLY, NDFIP2, CCR7, CCAR1, FNBP1, POP7, IMP3, DGKZ, SLC7A6, TOX4, SACM1L, TBCB, TMED10, PDE4D, NME3, COIL, SEC61A1, BEX2, CHD1, GFUS, TIMMDC1, TPST2, ACAP1, UBE2K, SLC2A3, SPNS1, RAB11A, H2AX, UFL1, PPDPF, RAB1B, PSMB5, RGS1, COX8A, RASAL3, SLA, MSL3, TBCD, SLC39A7, POP5, MT2A, ADAM10, RTCA, TRIM28, ATAD1, STYX, ARID4B, LGMN, MVB12A, PYM1, RHOG, ABI3, HSD17B8, TGOLN2, SMS, TMEM106C, PSD4, MCL1, NLRC5, TBC1D4, CAPZB, CHD2, STIP1, HNRNPUL1, POLR1D, AGO3, PRKAR2A, TNFRSF25, RNF125, GALM, PDE6D, CYTH1, GZMM, TSPAN5, CFL1, JUN, NAPRT, AP1S1, IKZF3, RBCK1, EHD4, STARD3NL, MRPL37, UNC45A, TRPV2, TRIP12, CSTF2T, PTPN22, TRIM4, SSBP1, DCPS, DGCR6L, DDX18, NDFIP1, EPC1, RGL4, ARHGEF6, THOC2, KLF3, SLC35B1, ASCC3, ULK3, PTCD3, PPP6R3, TMOD3, KRTCAP2, CITED2, RIC8A, AGA, ADAR, REX1BD, REXO2, USP1, ISCA1, HLA-E, CINP, ARMC8, RHNO1, PEBP1, HIGD2A, GIMAP1, CDIPT, H2AJ, GLS, FAM174C, PLSCR1, PSMB9, AKIRIN1, GPAT4, COPS6, EXOSC1, RDH11, METTL9, CYSTM1, FBXW5, ARAP2, EXOSC9, CIAO1, CHMP2B, SUMF2, PASK, CEBPG, WAPL, UBE2E3, ANKH, CCND2, IL12RB1, CLIP1, FOXO3, DDIT4, SMPD1, SELENOW, ZBTB35, MICAL1, TOP2B, G3BP2, LZIC, DDHD1, TRIB2, ATG12, CYP20A1, TMEM43, C12orf76, ZMYM5, SFXN1, MSI2, SNW1, TEX264, EFR3A, HNRNPAB, TNF, CWC22, CCNH, CNBP, YWHAZ, LYAR, ACTR1A, CERK, AGGF1, CARD19, CD5, SETD5, LRRC41, TXNDC17, MYH9, ZC3H8, PPIF, PDCD4, CHIC2, CCL3, UGP2, STAT5A, TMX4, FYRD1, SPTAN1, SEPTIN6, TPGS2, GNPTAB, HIPK1, PGM2L1, FKBP1A, PNP, DIDO1, RPS6KA3, FAM177A1, ATP5PF, BIN2, ABLIM1, CDC5L, B3GAT3, EEIG1, GLIPR2, SRGN, VIM, USP39, ARIH1, SKA2, PFN1, ZNF644, CBFA2T2, CASP1, ARHGAP27, USP36, KRAS, NFATC2, IRF3, TNFRSF4, ECHDC2, PSME1, EIF2S1, SLC35H1, TPI1, PDE3B, LYST, HACD4, CD2, JARID2, DCTN6, ARID1A, HLA-C, FBXL15, NDUFS8, TOR1AIP1, CYBC1, SETD2, CHMP6, BAZ1A, TCTN3, SNX6, PTGES3, DYNC1H1, KAT6A, RAD21, MAGOHB, RARA, MBP, FNDC3A, SPTBN1, TNRC6A, MLLT3, VTI1A, LDLRAP1, TGFB1, CDC73, SYTL3, SATB1, EFHD2, KIF22, SERPINB9, KLRB1, YTHDC1, H3-3B, TMSB10, HDDC2, DHX29, TMEM101, ZFP36, ATP2B4, M6PR, XPO6, SUSD6, DIAPH1, CAMK4, RBM25, EMC3, PA2G4, BAD, PJA2, VCF1, EXOSC7, ANKRD11, CCSER2, PTTG1, DHX9, GUK1, ZNF331, DENR, CD84, CCDC82, GLTP, THOC3, COQ10B, ORMDL2, OSBPL8, CD3G, ACTR6, HIKESHI, ARID5B, SRPK2, WASHC3, CEP350, SH2D2A, HBS1L, AKR7A2, SQOR, NCOA1, ETV6, PLEC, CAPNS1, NDUFS2, RANBP2, RGCC, G3BP1, LRRFIP1, TBC1D10C, USP9X, CYTIP, CD320, CDK11B, CEP85L, ATF7IP, WIPF1, JUND, CCDC91, ANKRA2, NDUFB2, POLR2L, NOL11, PREX1, RNF19A, NOLC1, ATP5MG, HMOX2, MRPS28, NRBP1, SAMD9, AAK1, EMC10, IP6K2, RNF4, RAP1B, BCCIP, NKTR, EXOSC10, DCXR, BUD23, DEDD2, PPIG, ZNF32, PHF3, UBXN4, MRPS30, HLA-B, UBE2G2, BRD4, RAB33A, LMBR1L, PEX2, RALBP1, PAK2, KPNA6, JKAMP, CHMP1A, PTPN2, GSKIP, UPP1, HNRNPD, GPS1, S100A11, OASL, ZNF267, RC3H1, SAE1, ZFAND5, ANKRD12, POLR2K, PKN1, IBTK, THAP7, CCDC85B, PCGF5, HNRNPLL, RBMX2, ENO1, BRMS1, DYNLT1, DYNLL1, YPEL3, COPS2, PDCL3, ZC3H18, TRAPPC4, IVNS1ABP, CDC50A, MRPL3, PTPRA, CABIN1, OPTN, SEPTIN1, TMEM50B
Column: mmc2.xlsx-Suppl_TableS15_Bcells_pos_degen-V6

Paper: PMC13539160 (part 1 of 3)
